Paper: PMC7127263
Gene lists read by software from the paper's tables and supplementary files (Rummagene). Names were converted to human gene symbols, whatever the organism studied; row order is not kept.

Column: mmc2.xlsx-Sheet2-Unnamed_1
Genes (59): TMEM45B, BIRC2, IL15, BHLHE40, OLR1, EDN1, SOD2, XDH, NOCT, NFKBIA, CCL5, SELP, PTGFR, TNF, CXCL8, HAS2, PTGER4, IL1B, NGF, CSF3, ADM, EDN2, NOD2, PTGES, CXCL2, CCL8, SERPINB2, SELE, CCL2, AHR, SNAI2, RDH10, SLC2A3, ISG15, PTGS2, SERPINE1, CXCL1, NOS2, F3, CA4, IRF1, CSF2, SLC46A2, CD40, VEGFA, TNFAIP6, BCL2A1, FUT1, MT1A, IL6, HP, LIF, SLC2A1, IL1A, IPMK, TMCC3, RNF138, TNIP1, CLEC7A

Column: mmc1.xlsx-Sheet2-Unnamed_1
Genes (59): FUT2, STAR, OXT, TNF, PRKCG, PIGG, NOCT, CCNE2, SERTAD1, COMP, JMJD6, SNAI2, GADD45A, EGR4, SOCS3, NUDT11, ARFGEF1, BHLHE40, PLAUR, CXCL8, PRM1, CSF3, EDN2, IRF1, PDLIM5, IL1A, KCNAB1, VEGFA, SLC25A25, CLDN3, HTR1B, F3, XDH, IL6, RNF138, ISG15, SLC2A3, FOS, IL21, KCTD11, CXCL2, SERPINB2, ODC1, DNAJC5, PLAU, CCL2, TGFB1I1, PI16, JUN, SPSB1, GADD45B, SEC23B, CCN1, PTGS2, HAS2, AVPR1B, UGT8, DIO3, CSF2

Column: mmc3.xlsx-Sheet2-Unnamed_1
Genes (61): NEFM, OLR1, VEGFA, CA4, TMEM45B, SNAI2, CXCL1, NFKBIA, BIRC2, PTGS2, BCL2A1, EDN1, FOS, TNFAIP6, IL1B, MT1A, IL6, CXCL8, PTGES, TMCC3, RNF138, AHR, PTGFR, TAC1, NOD2, NGF, SELP, CSF2, F3, CLEC7A, SLC2A3, NOCT, SERPINB2, CD44, SELE, CD40, ISG15, CCL5, TNF, TNIP1, CCL2, RDH10, LIF, KCNK17, SERPINE1, HAS2, NOS2, IL15, SLC2A1, ADM, CXCL2, EDN2, CSF3, XDH, PTGER4, SLC46A2, FUT1, IL1A, CCL8, HP, AVPR1B
